Gene lists read by software from the paper's tables and supplementary files (Rummagene). Names were converted to human gene symbols, whatever the organism studied; row order is not kept.

Genes (24): BTG2 C7 CEBPB COL4A4 CXCL12 EGR1 F13A1 FHL2 FOS HDAC5 JUN JUNB MYC NFKBIA NR4A1 PDGFRA PPP1R12B RAPGEF3 RPSA SOCS3 SOD3 SRF STMN1 TAMALIN
Column: 41598_2025_34381_MOESM1_ESM.xlsx-BioCarta_2016-Genes

Paper: PMC12864757
